Paper: PMC12538886
Gene lists read by software from the paper's tables and supplementary files (Rummagene). Names were converted to human gene symbols, whatever the organism studied; row order is not kept.

Column: 12943_2025_2420_MOESM3_ESM.xlsx-Fig_3-Unnamed_15
Genes (504): ABCC9, ABCF1, ABCF2, ABTB2, ACOX2, ACTA1, ACTB, ACTBL2, ACTN1, ACTN4, ACTR3, AGO3, AHNAK, AHSA1, AKAP8, AKAP8L, ALB, ANLN, ANXA1, ANXA2, ANXA7, ANXA8L1, AP2A1, AP2A2, AP2B1, AP2M1, AP5Z1, APOB, ARHGEF2, ARL1, ARPC1B, ASPH, ATAD3A, ATAD3B, ATP5F1A, ATP5F1B, ATXN2, ATXN2L, BCLAF1, BICC1, BUB3, BYSL, C10orf67, C1orf167, C3, C5, CALD1, CAND1, CAPRIN1, CAPZA1, CAPZA2, CAPZB, CARD10, CASC3, CASP8, CAVIN1, CCDC198, CCDC80, CCT4, CDC5L, CHD1, CHD2, CLK3, CLTC, CNN3, CNTNAP4, COPA, CORO1B, CORO1C, CPSF1, CPSF3, CRYBG1, CSDE1, CTNND1, CTR9, CTTN, DAPK3, DAZAP1, DBN1, DBR1, DCD, DCDC2, DCTD, DDX1, DDX17, DDX18, DDX21, DDX27, DDX39B, DDX3X, DDX3Y, DDX42, DDX47, DDX49, DDX5, DDX6, DES, DHX15, DHX30, DHX36, DHX9, DKC1, DNAH9, DPYSL2, DPYSL3, DST, EEF1A1, EEF2, EHD4, EIF2AK2, EIF2S3, EIF3A, EIF3B, EIF3CL, EIF3D, EIF4A1, EIF4A3, EIF4B, EIF4G1, EIF4G2, EIF5B, ELAVL1, EPS8L2, EWSR1, FAM120A, FAM120C, FARSA, FIP1L1, FLG2, FLII, FLNA, FLNB, FLNC, FMR1, FN1, FSCN1, FUBP3, FUS, FXR1, FXR2, FYCO1, G3BP1, G3BP2, GAPDH, GARS1, GAS2L2, GCN1, GLYR1, GPR179, GRSF1, GSPT1, GTF2I, GTPBP4, GYS1, H1-3, H1-5, H2AC20, H2BC21, HABP4, HDLBP, HEATR1, HELZ2, HLTF, HNRNPA0, HNRNPA1, HNRNPA2B1, HNRNPA3, HNRNPAB, HNRNPC, HNRNPD, HNRNPDL, HNRNPF, HNRNPH1, HNRNPH2, HNRNPH3, HNRNPK, HNRNPL, HNRNPM, HNRNPR, HNRNPU, HNRNPUL1, HNRNPUL2, HSP90AA1, HSP90AB1, HSPA1B, HSPA5, HSPA8, HSPA9, HSPD1, IFI16, IGF2BP2, IGF2BP3, IGSF9B, IK, ILF2, ILF3, INVS, IQGAP1, ITPR2, ITPR3, ITPRID2, KANK1, KHDRBS1, KHSRP, KIAA1671, KIF23, KIF2C, KIF4A, KIF5A, KIFC1, KIRREL1, KPNB1, KRT1, KRT10, KRT13, KRT14, KRT18, KRT19, KRT2, KRT4, KRT5, KRT6A, KRT73, KRT8, KRT81, KRT9, KTN1, LARP1, LARP4, LARP4B, LIMA1, LIPN, LMNA, LMNB1, LMO7, LRPPRC, LRRC45, LRRFIP2, LSG1, LUZP1, MACF1, MACROH2A1, MAP4, MAP4K4, MAP7D1, MATR3, MCM3, MCM5, MCM7, MCMBP, MICAL2, MICAL3, MICALL1, MOV10, MPHOSPH10, MPHOSPH8, MPRIP, MRE11, MROH7, MTDH, MTREX, MYBBP1A, MYH10, MYH14, MYH9, MYL6, MYLK, MYO18A, MYO1B, MYO1D, MYO1F, MYO6, NAT10, NCBP1, NCDN, NDUFA10, NEFL, NEXN, NONO, NOP2, NOP53, NSUN2, NUCLEOLIN, NUFIP2, NUP153, OPA1, OTUD4, PABPC1, PABPC4, PAIP1, PALLD, PALM2AKAP2, PARP1, PAWR, PCBP1, PCBP2, PCLO, PDLIM7, PEG10, PFKP, PHLDB2, PKM, PKP4, PLCH1, PLEC, PLEKHG4, PLS3, PNN, POLDIP3, POLR2B, POTEF, POTEI, POTEJ, PPHLN1, PPP1CB, PPP1R10, PPP1R12A, PPP1R18, PRDX4, PRKCI, PRKCSH, PRKDC, PRMT8, PRPF8, PRRC2A, PRRC2B, PRRC2C, PTBP1, PUM2, QKI, RACGAP1, RACK1, RAI14, RAVER1, RBBP6, RBFOX2, RBM10, RBM12B, RBM14, RBM15, RBM39, RBM4B, RBM6, RBMX, RCC2, RDX, RERE, RGS14, RIGI, RNMT, RPL10A, RPL10L, RPL11, RPL13, RPL13A, RPL14, RPL15, RPL17, RPL18, RPL18A, RPL19, RPL3, RPL32, RPL4, RPL5, RPL6, RPL7, RPL7A, RPL8, RPLP0, RPN1, RPS10, RPS2, RPS3, RPS3A, RPS4X, RPS6, RPS7, RPS8, RPS9, RPSA, RRBP1, RRP12, RSL1D1, RTCA, RTCB, RTRAF, RUNX3, RUVBL1, S100A8, SAFB, SAFB2, SAPCD2, SEC16A, SEC24B, SERBP1, SERPINH1, SF1, SF3B1, SF3B2, SF3B3, SFPQ, SH3YL1, SLC25A3, SLC25A5, SLC29A2, SLC39A7, SLU7, SMARCA4, SMG6, SMTN, SMU1, SNRNP200, SNRPB, SNX9, SORBS1, SPECC1, SPECC1L, SPTAN1, SPTBN1, SRPK2, SRRT, SRSF3, SRSF8, STAU1, STAU2, STOML2, STON2, STT3B, SUGP2, SUN2, SVIL, SYNCRIP, SYNM, SYNPO, TAF15, TASOR, TCOF1, TFG, THRAP3, TIA1, TJP1, TJP2, TLN1, TMOD3, TMPO, TNRC6A, TOX4, TPM1, TPM2, TPM3, TRA2A, TRA2B, TRIM21, TRIM26, TRIOBP, TRMT6, TSLIG3A, TSLIG3B, TTC21B, TTC31, TUBA1A, TUBA4A, TUBB, TUBB2A, TUBB3, TUBB4A, TUBB4B, TUBB8, TUFM, TWF1, U2SURP, UACA, UBA52, UBAP2, UBAP2L, UNC45A, UPF1, UPF2, UPF3B, USP10, UTRN, VIM, VPS13C, WBP11, WDR1, WDR11, WDR33, XRCC5, XRCC6, XRN2, YBX1, YBX3, YLPM1, YTHDC1, YTHDC2, YTHDF3, ZBTB10, ZC3HAV1, ZCCHC8, ZFR, ZNF608, ZNHIT2, ZWINT

Column: 12943_2025_2420_MOESM3_ESM.xlsx-Fig_5-Fig_5B_The_DEPs_between_ACOX2-OE_versus_Vector_groups
Genes (259): ABHD5, ACD, ACOX2, ACP2, ADPGK, AGPAT1, AIFM2, AKAP10, AKAP11, ANPEP, AP2S1, ARHGAP28, ARL6, ARSL, ASPHD2, ATP13A1, AVL9, B2M, B3GALT5, B3GAT3, BAIAP2, BAX, BCAR1, BCAS3, BST2, BTBD1, C19orf33, CA13, CCNT1, CCP110, CD82, CDCA7L, CENPK, CGAS, CHCHD5, CHST14, CISD1, CMAS, CMPK2, COL6A3, CRELD1, CRELD2, CTSL, CYB5R1, DDX56, DDX60, DDX60L, DENND3, DGCR8, DHRS7B, DHRSX, DHTKD1, DHX34, DHX37, DPH2, DTX3L, DYNLL1, ECT2, EIF2AK2, ENC1, EPB41L5, EPPK1, ERG28, EXOC3L4, F3, FAM120C, FANCG, FBXL6, FBXO17, FBXO9, FDX1, FOSL1, FOXRED1, GABPB1, GALNT14, GBP3, GBP4, GEMIN5, GHDC, GNA13, GPN1, GPR108, GSTCD, GSTZ1, HDAC6, HERC2, HERC5, HFE, HINT3, HJURP, HLA-A, HLA-B, HLA-C, HLA-F, HMGCL, HYPK, ID1, IDH3G, IFI16, IFI35, IFI44, IFI44L, IFIT1, IFIT2, IFIT3, IFIT5, IFITM3, IGHMBP2, IL4I1, ISG15, ISG20, ITGA2, ITGA6, ITPRIP, IVNS1ABP, JUN, KIDINS220, KNTC1, LAMB3, LAP3, LGALS3BP, LGALS8, LGALS9, LGALSL, LMF2, LRP10, LSG1, MAD2L1, MAPK9, MASTL, MCAM, MELK, MEN1, METTL17, MGME1, MMACHC, MOB3A, MORC2, MOV10, MRPL57, MRPS30, MRS2, MTFR1L, MX2, NAA50, NBAS, NDFIP1, NDUFB3, NDUFB7, NDUFV3, NGLY1, NLRX1, NMI, NOP10, NRF1, NT5C3A, NT5E, NUB1, NUDT12, OAS1, OAS2, OAS3, PALS1, PARP10, PARP14, PARP9, PCYOX1L, PDCD1LG2, PHLDA1, PI4K2A, PIEZO1, PITPNM1, PLEKHA4, PLEKHG3, PLSCR1, PLXNA1, PML, POGK, POGLUT3, POLG, PON2, PPP2R2D, PRKD2, PRPSAP1, PSMB8, PSMB9, PTGR3, PTPMT1, PURB, RAB21, RALB, RHBDF2, RIGI, RNASEH2B, RNF213, RNF25, RNF31, SAMD9, SAMD9L, SDF2L1, SDHB, SEMA7A, SHANK2, SHB, SIPA1L1, SLC15A3, SLC1A4, SLC38A10, SLC38A5, SLC9D1, SLCO4A1, SLFN5, SMC5, SNX14, SP110, SPRYD4, STAP2, STIM1, STX12, STX4, SYMPK, SYNJ1, TAP1, TAP2, TAPBP, TDRD7, TDRKH, TIMM10, TLR3, TM9SF3, TMED2, TMEM131, TMEM147, TMEM201, TNFRSF10A, TNFRSF10B, TONSL, TRAPPC8, TRIM22, TRIM3, TRIML2, TSPAN4, TUSC3, UBA7, UBE2L6, UFSP2, UGCG, UQCRC2, USP42, VCAM1, WASHC3, WFS1, WLS, WWP2, XRCC3, YME1L1, ZBTB38, ZMYM1, ZNF462

Column: 12943_2025_2420_MOESM3_ESM.xlsx-Fig_5-Unnamed_3
Genes (46): ABCG2, ACO1, ADI1, ALDH1A1, BANP, BCAT1, BRAF, BSDC1, CCDC80, CCDC88A, CDK12, CFI, COMMD8, DICER1, E2F3, FBXW9, GSTM4, GSTP1, ID1, IFRD2, KRT73, MOCS2, MRPL21, MRPS21, NCOR2, NMNAT1, NTAN1, PIK3R2, PLCB4, PSMB6, RALGAPB, RBM27, RNF10, SMAP1, SMPD1, SUMF1, TATDN3, TBC1D22B, TDRD3, TNRC6B, TOR1AIP2, TPST1, TUFT1, UBE2R2, VPS13C, WRN
